Paper: PMC11697705
Gene lists read by software from the paper's tables and supplementary files (Rummagene). Names were converted to human gene symbols, whatever the organism studied; row order is not kept.

Column: mmc3.xlsx-ATrich_Seq_associated_genes-GeneSymbol
Genes (1994): A2M, AADACL2, AARSD1, ABAT, ABCA13, ABCA5, ABCA8, ABCA9, ABCB1, ABCB11, ABCD4, ABI2, ABLIM2, ACACA, ACACB, ACBD7, ACER3, ACMSD, ACOX3, ACSM1, ACSM2A, ACSM2B, ACSS3, ACTN4, ACTRT3, ADAM12, ADAM18, ADAM22, ADAMTS15, ADAMTS16, ADAMTS17, ADAMTS18, ADAMTS3, ADAMTS6, ADAMTS9, ADAMTSL3, ADCY1, ADCY2, ADCY8, ADGB, ADGRA3, ADGRB3, ADGRE2, ADGRE3, ADGRE5, ADGRG6, ADGRL2, ADGRL3, ADORA3, ADSL, AFF1, AFF2, AFF3, AFG1L, AFG3L2, AFM, AGBL1, AGBL4, AGMO, AGO2, AGR3, AIG1, AK3, AK5, AK9, AKAP10, AKAP13, ALDH1L2, ALG14, ALG6, AMBN, AMBRA1, AMFR, AMPD3, AMPH, AMTN, ANGPT1, ANGPT2, ANK2, ANKH, ANKRD18A, ANKRD18B, ANKRD31, ANKRD36, ANKRD36B, ANKRD36C, ANKS1A, ANKS1B, ANO2, ANO3, ANOS1, ANXA10, ANXA2R, AP3B1, AP4S1, AP5Z1, APBB1IP, API5, APLF, APOA4, APP, AQP11, ARF3, ARFGEF3, ARFIP1, ARHGAP10, ARHGAP15, ARHGAP18, ARHGAP20, ARHGAP24, ARHGAP29, ARHGAP32, ARHGAP42, ARHGAP44, ARHGAP6, ARHGAP9, ARHGEF28, ARHGEF3, ARHGEF6, ARID4B, ARL14EP, ARL8B, ARMH3, ARRDC5, ARSB, ARSF, ARSG, ARSH, ARSJ, ASB17, ASB5, ASCC1, ASCC3, ASIC2, ASIC5, ASIP, ASMTL, ASRGL1, ASTN1, ASTN2, ASXL1, ATAD2B, ATAD5, ATE1, ATF1, ATG2B, ATG4A, ATG4C, ATL2, ATP10B, ATP11B, ATP1B4, ATP2C2, ATP6V0A4, ATP6V1H, ATP8A2, ATP8B1, ATP8B4, ATP9A, ATRN, ATRNL1, ATXN1, AUTS2, AVL9, BABAM2, BAG4, BAIAP2L1, BANK1, BAZ2B, BBS1, BBS9, BBX, BCAP29, BCAS3, BCAS4, BCKDHB, BCO1, BCOR, BDH2, BET1, BHMT, BICD1, BICRAL, BIN2, BLTP3B, BMERB1, BMP7, BMPER, BMPR1B, BMPR2, BNIP1, BOLA2, BOLA2-SMG1P6, BOLA2B, BORCS7, BPIFC, BPNT1, BRAF, BRCA1, BRINP3, BRIP1, BRME1, BRWD1, BSN, BTF3L4, BTK, BTNL9, BTRC, C10orf90, C11orf58, C12orf43, C12orf56, C14orf39, C17orf78, C18orf63, C19orf12, C1orf87, C22orf42, C2CD3, C2CD5, C2orf69, C2orf78, C3, C3orf70, C4BPA, C4orf51, C7orf33, C8A, C8orf44-SGK3, CA1, CA10, CAB39L, CABCOCO1, CACNA1A, CACNA1D, CACNA2D1, CACNA2D3, CACNB2, CADM1, CADM2, CADPS, CADPS2, CALN1, CAMK1D, CAMKK2, CAMKMT, CAMLG, CAMTA1, CAPS2, CAPZA2, CARD11, CARD8, CARF, CASP6, CATSPERD, CATSPERE, CATSPERT, CBFB, CCBE1, CCDC102B, CCDC112, CCDC138, CCDC141, CCDC15, CCDC178, CCDC18, CCDC192, CCDC30, CCDC47, CCDC63, CCDC68, CCDC69, CCDC73, CCDC82, CCDC88A, CCDC88C, CCDC91, CCL17, CCL25, CCNF, CCR9, CCSER1, CCSER2, CD109, CD163L1, CD24, CD40LG, CD44, CDC14A, CDC20B, CDC23, CDC37L1, CDC5L, CDC6, CDC73, CDH12, CDH13, CDH18, CDH19, CDH22, CDH4, CDH8, CDK14, CDK15, CDKAL1, CDKL4, CDYL, CDYL2, CEACAM19, CELSR1, CEMIP2, CENPC, CENPE, CENPH, CENPP, CEP112, CEP128, CEP135, CEP350, CEP89, CEP97, CERS6, CES5A, CFAP141, CFAP144, CFAP298, CFAP299, CFAP47, CFAP54, CFAP61, CFAP70, CFAP97, CFD, CFHR4, CFI, CFLAR, CFTR, CHAF1B, CHCHD3, CHD2, CHEK2, CHL1, CHLSN, CHM, CHODL, CHRDL1, CHRM3, CHRNA1, CHST11, CHSY3, CIRSR, CLCC1, CLCN5, CLDN20, CLDN8, CLIC5, CLMN, CLMP, CLPX, CLSTN2, CMSS1, CNBD1, CNGB3, CNOT4, CNTN4, CNTN5, CNTNAP2, CNTNAP4, CNTNAP5, CNTRL, COG3, COG5, COL14A1, COL21A1, COL22A1, COL23A1, COL24A1, COL25A1, COL26A1, COL2A1, COL4A6, COPG2, COPS5, COPS8, COQ2, CORO1A, COX7B2, CPE, CPEB3, CPED1, CPLANE1, CPNE4, CPPED1, CPQ, CPSF6, CPT1C, CPVL, CPXM2, CRACR2A, CRB1, CREB3L2, CREM, CRISP2, CRPPA, CRY1, CRYL1, CSMD1, CSMD3, CSNK1A1, CSNK1G1, CSRNP3, CST8, CSTPP1, CT45A1, CT45A7, CTNNA3, CTNND2, CTR9, CTSE, CTSS, CUBN, CWC27, CYBRD1, CYLC1, CYLC2, CYP1A1, CYP4F11, CYP4Z1, CYSLTR1, CYSTM1, CYTH1, CYTH3, DAB1, DACH1, DAPP1, DCAF10, DCC, DCDC1, DCDC2, DCLK1, DCLK2, DCT, DDR2, DDX46, DEMA1, DENND1B, DENND6A, DEPDC1B, DEUP1, DGKB, DGKG, DGKH, DGKI, DGKK, DHRS12, DHRSX, DHX40, DIAPH2, DIP2B, DIPK2A, DIS3L2, DISP1, DLC1, DLG2, DLG3, DLGAP2, DMD, DMXL1, DNAAF3, DNAAF4, DNAAF9, DNAH10, DNAH12, DNAH3, DNAH7, DNAH9, DNAJC1, DNAJC10, DNAJC12, DNAJC6, DNER, DNM1L, DNM3, DNMT3A, DNTTIP1, DOCK10, DOCK11, DOCK3, DOCK4, DOCK8, DOK6, DOP1A, DPM1, DPP3, DPP6, DPP8, DPP9, DPY19L1, DPYD, DPYSL2, DPYSL3, DRC1, DRC11, DRC9, DRD3, DSCAM, DSCAML1, DSP, DST, DTD1, DUS2, DUS3L, DUSP26, DYM, DYNC1LI1, DZIP3, EBF2, EDARADD, EDIL3, EEA1, EEFSEC, EFCAB11, EFCAB5, EFCAB6, EFHB, EFNA5, EGFL6, EHBP1, EIF4A1, EIF4G3, ELANE, ELMO1, ELOVL6, EMC2, EMC9, EML5, ENKUR, ENO2, ENPP1, ENPP2, ENPP3, ENPP4, ENPP7, ENTREP1, EPB41, EPB41L4A, EPCAM, EPHA3, EPHA5, EPHA6, EPHB1, EPS15, EPS8, ERBB2, ERBB3, ERBB4, ERBIN, ERC1, ERC2, ERCC6, ERGIC2, ERGIC3, ERICH5, ERP44, ERV3-1, ERV3-1-ZNF117, ESD, ESR1, ESRP1, ESRRG, ETDB, ETNPPL, EVC, EVI5, EXOC2, EXOC3L2, EXOC4, EXOC6B, EYA2, EYS, EZH1, EZR, F13A1, FAAH2, FAF1, FAM107B, FAM117B, FAM131C, FAM161A, FAM163A, FAM168A, FAM171A2, FAM174B, FAM184A, FAM20A, FAM227A, FAM227B, FAM50B, FAM78B, FAM9B, FAN1, FANCL, FARP1, FARS2, FAT1, FAT3, FBLN1, FBN1, FBP2, FBXL13, FBXL17, FBXL4, FBXL7, FBXO34, FBXO47, FBXW11, FCGBP, FER, FEZ1, FGD6, FGF12, FGF14, FGF7, FGL1, FHAD1, FHIP2A, FHIT, FHOD3, FIGN, FILIP1L, FITM1, FLRT2, FLT3, FLYWCH2, FMN1, FMN2, FMNL2, FMO3, FNDC3A, FOXD4, FOXN3, FOXP2, FREM1, FREM2, FRK, FRMD3, FRMD4A, FRMPD4, FRY, FRYL, FSHR, FSIP2, FSTL5, FTO, G6PC2, GAB2, GABRA2, GABRA3, GABRA6, GABRB1, GABRB3, GABRG3, GABRP, GAD1, GADL1, GALNT13, GALNT14, GALNT17, GALNTL6, GAP43, GAPVD1, GAREM1, GARIN2, GARRE1, GBE1, GCA, GCFC2, GCH1, GCNT2, GCNT4, GCOM1, GET1-SH3BGR, GFM1, GFRA1, GGT1, GGT5, GHR, GIGYF2, GJA9, GK, GLA, GLG1, GLIPR1L1, GLIPR1L2, GLO1, GLT1D1, GMDS, GNAL, GNAQ, GNAS, GNG12, GNG7, GOLGA4, GOLGA6L10, GOLGA6L9, GOLM2, GON4L, GPAA1, GPALPP1, GPAT3, GPATCH1, GPATCH11, GPC5, GPC6, GPD1L, GPHN, GPM6A, GPR137B, GPR137C, GPR155, GPR157, GPR158, GPR173, GPR39, GPRIN1, GPRIN3, GPSM2, GPX5, GREB1, GRHL3, GRIA2, GRIA4, GRID2, GRIK2, GRIN2A, GRIN2B, GRK4, GRM5, GRM7, GRM8, GRP, GRTP1, GRXCR1, GSR, GTF2H2, GTF2H2C, GTF2H2C_2, GTF2H5, GTF2IRD1, GUCY1A2, GUCY2C, GUCY2D, HAUS1, HAUS2, HAVCR2, HBP1, HCLS1, HCN1, HCRTR2, HDAC8, HDGFL2, HECW1, HELZ, HEPH, HEPHL1, HERC3, HERC4, HERC6, HERPUD2, HFM1, HHIP, HIBADH, HIKESHI, HINT3, HIPK3, HIVEP1, HIVEP2, HIVEP3, HMGCLL1, HMGCS2, HMGN2, HNF4A, HNMT, HOMER1, HOPX, HORMAD2, HPSE2, HRG, HS3ST4, HS6ST2, HS6ST3, HSD17B11, HSD3B2, HTR1F, HTR2C, HTR4, HYDIN, IDE, IFNGR1, IFNL1, IFT38, IFT43, IFT52, IFT57, IFT80, IGF2R, IGSF22, IL13RA1, IL17A, IL17RD, IL18R1, IL1RAPL1, IL1RAPL2, IL2RA, IL33R, ILDR2, ILRUN, IMMP2L, IMPA1, IMPG1, INPP4B, INPP5D, INSC, INSIG1, INVS, IP6K2, IPCEF1, IQANK1, IQCH, IQCJ-SCHIP1, IQCK, IQGAP1, IQGAP2, IRAG2, ISY1, ISY1-RAB43, ITGA10, ITGA11, ITGA2B, ITGA3, ITGA6, ITGA8, ITIH2, ITPR2, JADE3, JMY, JPH2, JTB, KALRN, KANSL1L, KAT2B, KATNIP, KAZN, KBTBD11, KCMF1, KCNB2, KCNC2, KCNH1, KCNH5, KCNIP4, KCNJ1, KCNJ16, KCNJ3, KCNK13, KCNK2, KCNMA1, KCNMB2, KCNN2, KCNQ5, KCNRG, KCNT2, KCNU1, KCTD16, KDM1A, KDM4B, KDM7A, KDSR, KEL, KHDRBS2, KHDRBS3, KHSRP, KIAA0586, KIAA1217, KIAA1328, KIAA1958, KIF15, KIF17, KIF18A, KIF21A, KIF3B, KIF3C, KIF6, KIT, KLF8, KLHDC1, KLHL1, KLHL13, KLHL15, KLHL18, KLHL20, KLHL23, KLHL4, KLK13, KLRB1, KMT2C, KPNB1, KRABD2, KRTAP19-1, KRTAP19-2, KRTAP2-1, KRTAP2-2, KSR2, KYNU, LACTB, LAIR1, LAMA2, LAMA3, LAMA4, LAPTM4A, LARGE1, LARP1, LARP1B, LAT2, LATS2, LDAF1, LDB2, LEUTX, LGR4, LHFPL3, LHFPL6, LHPP, LIMA1, LIMCH1, LIMD1, LIMS1, LIN28B, LIN7A, LINGO2, LIPC, LIPI, LMBR1, LMCD1, LMO7, LMOD1, LNPEP, LPA, LPAR1, LPIN1, LPP, LRBA, LRCH2, LRCH3, LRFN1, LRGUK, LRMDA, LRP12, LRP1B, LRP5, LRRC23, LRRC37B, LRRC4C, LRRC69, LRRC7, LRRFIP1, LRRIQ1, LRRK2, LRRN1, LRRTM4, LSAMP, LSM12, LSM8, LTAP1, LTBP2, LTBP4, LUZP2, LY75, LY75-CD302, LYRM7, LZTFL1, MACROD2, MAGEC3, MAGI2, MAGI3, MAGT1, MALRD1, MAML2, MAML3, MAN1A2, MANBA, MAP2, MAP2K4, MAP3K20, MAP3K4, MAP7, MAP7D2, MAPK10, MAPKAP1, MAPRE2, MAPT, MARF1, MAST4, MBD3L2, MBD3L3, MBD3L4, MBD3L5, MBD5, MBNL1, MBNL3, MBTPS2, MCC, MCF2L2, MCM9, MCMDC2, MCPH1, MCTP1, MCTP2, MDGA2, MDM2, ME1, MED27, MEGF11, MEIS1, MEIS2, MEP1A, MFN1, MGAM, MGAM2, MGAT4C, MGAT5B, MGST1, MIA2, MIB1, MKI67, MKLN1, MKX, MLH1, MLIP, MLKL, MLLT10, MLLT3, MLXIPL, MMP28, MOV10L1, MOXD1, MPP7, MPPED1, MRC1, MRM2, MROH2A, MRPS14, MS4A4A, MSH4, MSR1, MTA3, MTDH, MTHFD1L, MTHFS, MTIF2, MTM1, MTMR6, MTMR9, MUC16, MUSK, MXRA5, MYCBP2, MYDGF, MYH10, MYL2, MYLK, MYNN, MYO16, MYO19, MYO3A, MYO3B, MYO5B, MYO6, MYOM1, MYOM2, MYRIP, MYZAP, NAA35, NAALAD2, NAALADL2, NALCN, NALF1, NAV3, NBAS, NBPF10, NBPF15, NBPF20, NBPF8, NCALD, NCAM2, NCBP1, NCKAP5, NCS1, NDST3, NDST4, NDUFB4, NDUFV3, NEB, NECAB1, NEGR1, NEK7, NELL1, NEMF, NEXMIF, NFASC, NFAT5, NFATC3, NFKB1, NGEF, NHEJ1, NHSL2, NIBAN2, NID1, NIPAL2, NKAIN2, NKAIN3, NLGN1, NLGN4X, NLGN4Y, NLK, NLN, NLRC4, NLRP12, NLRP14, NLRP8, NME7, NMNAT3, NMUR2, NOP14, NOX3, NOX4, NPAS3, NPHP4, NPNT, NPSR1, NPTN, NRAS, NRG1, NRG3, NRK, NRSN1, NRXN1, NRXN2, NRXN3, NSD1, NT5C3A, NTM, NTN4, NTNG1, NTRK2, NTS, NUDT1, NUMB, NUP205, NUP93, NUS1, NUSAP1, NUTM2F, NUTM2G, NWD1, NWD2, NXPE4, ODAD2, OIP5, OLA1, OMD, OPCML, OPTN, OR10A2, OR10G2, OR11H4, OR1A1, OR1L3, OR2B3, OR4F17, OR4F5, OR4K1, OR4K2, OR4K3, OR4M1, OR4M2, OR4N4, OR4S1, OR51V1, OR52E6, OR52N4, OR5D18, OR5J2, OR5L1, OR6C76, OR9Q1, ORC3, OSBPL10, OSBPL11, OSBPL1A, OSTN, OTOGL, OTUD7A, OXR1, OXSR1, OXTR, P2RY8, PACRG, PAFAH1B2, PAGE1, PALM2AKAP2, PAM, PAN3, PAPPA2, PAQR5, PARD3, PARD3B, PARG, PARL, PATJ, PATL1, PAWR, PAX1, PBX3, PC, PCDH10, PCDH11X, PCDH11Y, PCDH15, PCDH17, PCDH19, PCDH9, PCDHA1, PCDHA2, PCDHA3, PCDHA4, PCDHA5, PCDHA6, PCED1A, PCLO, PCNX2, PCSK2, PCTP, PDE11A, PDE12, PDE3A, PDE4B, PDE4D, PDE7B, PDGFC, PDGFD, PDK1, PDPN, PDZD2, PDZRN4, PEAK1, PEDS1-UBE2V1, PEX11B, PEX12, PEX5, PFAS, PFKFB2, PGBD3, PGM2L1, PHACTR1, PHACTR2, PHEX, PHF11, PHKB, PHLDB2, PHLPP1, PHOSPHO2-KLHL23, PIAS1, PIEZO2, PIGG, PIGN, PIM1, PIP4K2A, PKHD1, PKHD1L1, PKIA, PKNOX2, PKP2, PLA2G12A, PLA2G4A, PLAAT5, PLAC1, PLAGL1, PLCB1, PLCE1, PLCL1, PLCXD1, PLCXD2, PLD1, PLD5, PLEKHA8, PLEKHF2, PLEKHG4, PLEKHM1, PLGRKT, PLK3, PLPPR1, PLS1, PLS3, PLSCR4, PMM2, PNMA5, POFUT3, POLR3F, POU6F2, PPA1, PPARGC1A, PPEF1, PPFIA2, PPIAL4A, PPIAL4C, PPIAL4D, PPIAL4E, PPIAL4F, PPM1H, PPM1L, PPP1R21, PPP1R9A, PPP2R2B, PPP2R5C, PPP3CA, PPP3CC, PPP3R1, PPP4R3A, PPP4R3B, PRDM11, PREP, PRICKLE1, PRKAR1A, PRKCA, PRKD1, PRKG1, PRKN, PRKX, PRLR, PRMT8, PRPF38A, PRR16, PRR22, PRR5L, PRRX1, PRSS23, PRTFDC1, PRXL2A, PSD3, PSMA1, PSMD1, PSME1, PSME4, PTGES3L, PTGES3L-AARSD1, PTGS1, PTP4A2, PTPN5, PTPN9, PTPRA, PTPRD, PTPRG, PTPRH, PTPRJ, PTPRK, PTPRM, PTPRQ, PTPRT, PTPRZ1, PVR, PWWP2A, PXDNL, PYM1, PZP, QPCT, QRFPR, QTMAN, RAB11FIP4, RAB13, RAB2A, RAB39B, RAB3C, RAB4A, RAD51B, RAD9B, RADIL, RALGAPA2, RALYL, RAP2A, RAPGEF4, RAPGEF6, RAPH1, RARA, RARB, RASA2, RASAL1, RASAL2, RASSF5, RASSF8, RBBP4, RBBP9, RBFOX1, RBM17, RBM26, RBM47, RBMS3, RCHY1, REDIC1, RELN, RETREG1, RETREG3, REV3L, RFTN1, RFTN2, RFX1, RFX3, RGN, RGPD1, RGS17, RGS22, RGS3, RGS7, RGSL1, RHBDL2, RIC1, RIF1, RIGI, RILPL1, RIMS2, RIOK2, RIPK2, RIT2, RNF111, RNF128, RNF139, RNF144A, RNF148, RNF150, RNF169, RNF24, RNFT2, RNGTT, RNLS, ROBO1, ROBO2, ROCK1, RORA, RPA3, RPAP2, RPGR, RPL36A, RPL36A-HNRNPH2, RPS24, RREB1, RSF1, RSRC1, RSU1, RTL4, RTN1, RUFY2, RUNDC3B, RUNX1, RUSC2, RUVBL1, RXFP1, RYR2, RYR3, SAMD12, SAMTOR, SANBR, SASH1, SCAF11, SCD5, SCEL, SCFD2, SCG5, SCHIP1, SCML4, SCN2A, SCN3A, SCN5A, SCN7A, SCNN1G, SCRG1, SCTR, SDC2, SDCBP, SDHB, SDK1, SDSL, SEC14L3, SEC22C, SEC23B, SEL1L3, SELE, SEMA3A, SEMA3D, SEMA3E, SEMA5A, SEMA6D, SENP1, SENP3, SENP6, SERAC1, SERGEF, SERPINB7, SERPINE2, SERPINI1, SESTD1, SETD2, SETD3, SETDB2-PHF11, SFXN2, SFXN5, SGCD, SGCZ, SGIP1, SGK1, SGK3, SGMS1, SGPP1, SGSM3, SH2B1, SH2D1A, SH3BGR, SH3BP4, SH3D19, SH3GL3, SH3GLB1, SH3KBP1, SH3PXD2B, SH3RF1, SHANK2, SHC4, SHCBP1L, SHISA5, SHISAL2A, SHLD1, SHOX, SHROOM4, SHTN1, SI, SIK3, SIMC1, SIPA1L1, SKIC3, SLC10A7, SLC12A1, SLC14A2, SLC16A6, SLC17A6, SLC1A1, SLC1A7, SLC22A14, SLC22A16, SLC22A24, SLC25A12, SLC25A13, SLC25A21, SLC25A26, SLC25A33, SLC25A37, SLC25A41, SLC25A53, SLC26A4, SLC26A7, SLC27A2, SLC2A12, SLC2A13, SLC2A14, SLC2A5, SLC2A9, SLC30A4, SLC30A8, SLC35D4, SLC35F1, SLC35F3, SLC35F4, SLC35G1, SLC36A1, SLC37A3, SLC39A11, SLC41A3, SLC43A1, SLC44A5, SLC5A1, SLC5A11, SLC5A12, SLC5A4, SLC5A9, SLC6A2, SLC71A2, SLC8A1, SLC9A2, SLC9A5, SLC9A9, SLC9C1, SLCO1B3, SLCO1C1, SLCO3A1, SLFN11, SLFN14, SLIT2, SLMAP, SLTM, SLX1A, SLX1B, SLX4IP, SMAD2, SMARCA1, SMCO1, SMG1, SMIM14, SMN1, SMURF1, SMYD3, SNAP25, SNCAIP, SNRNP35, SNRPN, SNTB1, SNTB2, SNTG1, SNTG2, SNX12, SNX18, SNX25, SNX27, SNX29, SNX30, SNX9, SOAT1, SOCS7, SORCS3, SOX30, SOX5, SOX6, SPAG16, SPAG17, SPAG6, SPAG9, SPAST, SPATA13, SPATA17, SPATA6, SPEF2, SPHKAP, SPICE1, SPINK6, SPIRE1, SPMIP11, SPMIP3, SPMIP7, SPMIP9, SPOCK1, SPOCK3, SPON1, SPPL3, SPRY3, SPTB, SPTLC2, SPTLC3, SRGAP1, SRGAP3, SRP54, SRP68, SRRM3, SRSF8, SSBP2, SSC4D, SSH2, SSR2, ST20-MTHFS, ST3GAL3, ST7, STAG1, STARD13, STARD8, STAU2, STIL, STIM2, STK31, STK32B, STK38L, STOML3, STPG2, STRN, STS, STT3B, STX12, STX2, STX8, STXBP3, STXBP4, STXBP5L, SUCLG2, SUFU, SUGCT, SULT1A4, SUSD1, SV2B, SV2C, SVEP1, SWAP70, SYDE2, SYN3, SYNE1, SYNPO2, SYNPR, SYT1, SYT17, SYT5, TAB3, TACR2, TACR3, TAF12, TAF5L, TANC1, TAPBPL, TBC1D22B, TBL1Y, TBX18, TBX19, TCAF1, TCF12, TCF4, TCHHL1, TDRD10, TDRD15, TECRL, TENM1, TENM2, TENM3, TENM4, TENT5A, TERB2, TERF1, TESC, TET1, TET2, TEX10, TEX101, TEX11, TEX46, TFAP2D, TFB1M, TFDP2, TFEC, TGFBR2, TGM2, THADA, THEMIS, THRB, THSD4, THSD7A, THSD7B, THUMPD2, TIAM1, TICRR, TIMM23B, TIMP3, TJP2, TKTL2, TLL2, TLN2, TLR10, TM2D1, TMC5, TMCC1, TMED3, TMEM106C, TMEM117, TMEM132B, TMEM132D, TMEM144, TMEM156, TMEM165, TMEM221, TMEM236, TMEM255A, TMEM44, TMEM67, TMEM68, TMEM9, TMIGD3, TMPRSS11B, TMTC1, TNC, TNFRSF10B, TNFSF13B, TNIK, TNR, TNRC6B, TOPAZ1, TOX, TP63, TPD52L1, TPK1, TPR, TPST1, TPTEP2-CSNK1E, TRANK1, TRDN, TRHDE, TRIM13, TRIM22, TRIM33, TRIM34, TRIM37, TRIM44, TRIM48, TRIM49D1, TRIM49D2, TRIM6-TRIM34, TRMT44, TRMT9B, TRPC6, TRPC7, TRPM3, TRPM6, TRPM7, TSG101, TSHZ2, TSPAN12, TSPAN9, TSTD2, TTBK2, TTC21B, TTC28, TTC29, TTC38, TTC39C, TTC7B, TTC8, TUBA1B, TUBB6, TUBGCP5, TUT4, TWSG1, TXK, TXNDC16, TYR, TYW1, TYW1B, TYW2, UAP1, UBA6, UBAP2, UBASH3B, UBC, UBE2Q1, UBE2V1, UBE2W, UBE3A, UBE3C, UBE4A, UBL3, UBR3, UBXN4, ULK4, UMAD1, UNC13A, UNC13B, UNC13C, UNC5C, UNC5D, UNC80, UQCC6, URB2, URI1, USH2A, USP13, USP14, USP32, USP34, USP40, USP43, USP53, USP6NL, UST, UTRN, VAMP1, VAMP4, VAV1, VCX2, VCX3A, VCX3B, VCY, VCY1B, VDR, VEGFC, VGLL3, VPS13B, VPS13C, VPS33B, VPS36, VPS41, VPS8, VSIG1, VSIG4, VSTM1, VTI1A, VWA3A, VWC2L, WASF2, WASHC2C, WASL, WBP4, WDR87, WNT2B, WNT3, WRAP53, WT1, WWC2, WWOX, WWP1, XIAP, XPO1, XPR1, XRCC2, XRCC4, XRN1, XRN2, XXYLT1, XYLT1, YARS1, YME1L1, YTHDC2, YY2, ZBED3, ZBTB41, ZBTB43, ZBTB7C, ZBTB8A, ZC2HC1A, ZC3H6, ZC4H2, ZCCHC10, ZCWPW2, ZDHHC18, ZEB2, ZFP64, ZFP69, ZFPM2, ZFYVE1, ZFYVE26, ZFYVE28, ZHX3, ZMYM1, ZMYM2, ZMYND11, ZNF101, ZNF112, ZNF117, ZNF143, ZNF169, ZNF214, ZNF235, ZNF280D, ZNF333, ZNF367, ZNF385B, ZNF385D, ZNF407, ZNF430, ZNF532, ZNF536, ZNF546, ZNF568, ZNF584, ZNF592, ZNF599, ZNF609, ZNF662, ZNF678, ZNF732, ZNF777, ZNF804A, ZNF804B, ZNF816, ZNF816-ZNF321P, ZNF827, ZNF83, ZNF837, ZNF84, ZP3, ZPBP, ZRANB3, ZSCAN32, ZSWIM2, ZSWIM5, ZSWIM6, ZSWIM9, ZXDA, ZYG11B
